Paper: PMC11297317
Gene lists read by software from the paper's tables and supplementary files (Rummagene). Names were converted to human gene symbols, whatever the organism studied; row order is not kept.

Column: 42003_2024_6548_MOESM1_ESM.pdf-10-Unnamed_0
Genes (9): BIRC5 GABARAP PGP ESR1 PTEN YBX1 IGFBP5 MLH1 IGFBP2
